Paper: PMC12336248
Source: Rummagene, which extracts columns of genes from supplementary tables. Genes are given as human symbols even where the study used another organism, and not in the table's order.

Column: fonc-15-1590094.nxml-Table_2-MPT
Genes (10): APAF1, BIRC2, LMNB2, PRKCA, PARP1, EIF2S1, BAX, CASP2, ATM, TP53
